Gene lists read by software from the paper's tables and supplementary files (Rummagene). Names were converted to human gene symbols, whatever the organism studied; row order is not kept.

Genes (7): ABCA2, ABCB1, ABCB4, ABCB7, ABCC2, ABCG1, ABCG2
Column: 41598_2020_Article_70871.nxml--Unnamed_0
Caption: significance associated with expression levels of ABC transporters of interest are reported in Table **2**  Survival data and statistical significance of the selected ABC transporters in the indicated datasetsHigh/low is worseABCA2ABCB1ABCB4ABCB7ABCC2ABCG1ABCG2

Paper: PMC7438531
